Paper: PMC12824862
Source: Rummagene, which extracts columns of genes from supplementary tables. Genes are given as human symbols even where the study used another organism, and not in the table's order.

Column: CCADD-21-8-1070.nxml-Table_1-Gene_symbol
Genes (5): GAPDH, PPARG, SLC2A1, PPARA, SLC2A4
